Source: Rummagene, which extracts columns of genes from supplementary tables. Genes are given as human symbols even where the study used another organism, and not in the table's order.

Genes (38): ADAMTS19, AHCYL1, ARFGEF2, ARHGAP19, ATP1A1, ATXN7L3, BCAS3, BCAS4, CHEK2, DEPDC1B, ESR1, GATAD2B, KCND3, MYH9, MYO6, MYO9B, NAV1, NCOA3, PAPOLA, PLCG1, PNPLA7, POP1, QTGAL, RAD51C, RPS6KB1, SGPP2, SLC25A24, SMARCA4, SULF2, SYTL2, TAF4, TBL1XR1, TEX14, TSPAN9, TXLNG, UBE2V1, USP31, ZMYND8
Column: supplementary_materials_bbaf702.pdf-7-Gene1

Genes (39): AK7, AMPD1, ATXN7, BCAS3, BRIP1, CARM1, CCDC170, CRYL1, DIAPH3, DPH7, DRG1, EIF3D, ELOVL7, FAM171A2, FCHO1, GPR37L1, MATN2, NBPF6, NUP210L, PICALM, PPM1E, PRICKLE2, PTPRG, RAD51C, RGS17, SENP6, SLC27A6, SLC9A8, SULF2, SYAP1, TBX2, TEAD4, TOP1, ULK4, USP32, VMP1, XBP1, ZFP64, ZMYND8
Column: supplementary_materials_bbaf702.pdf-7-Gene2

Paper: PMC12777712
